Paper: PMC11235379
Gene lists read by software from the paper's tables and supplementary files (Rummagene). Names were converted to human gene symbols, whatever the organism studied; row order is not kept.

Column: Table_1.docx-2-Gene
Genes (9): CAPN2, PPP3R1, RAD50, SMAD3, MAPK14, CALM2, NFATC3, SQSTM1, RAD9A
